Paper: PMC5354169
Source: Rummagene, which extracts columns of genes from supplementary tables. Genes are given as human symbols even where the study used another organism, and not in the table's order.

Column: v1.xml-Table_1-Gene
Genes (6): DARS1 EIF2B2 EIF2B5 POLR1C POLR3B TUBB4A

Column: v1.xml-Table_2-Gene
Genes (16): AARS1 ALS2 ATM CNTNAP1 GATAD2B GLB1 GRIN1 KCNT1 MRPS22 NDUFS7 RMND1 SDHAF1 SDHB STXBP1 SZT2 TERT

Column: v1.xml-Table_3-Gene
Genes (5): AARS2 AMPD2 FLNA FUS NDUFA2
